Paper: PMC12081707
Gene lists read by software from the paper's tables and supplementary files (Rummagene). Names were converted to human gene symbols, whatever the organism studied; row order is not kept.

Column: 41416_2025_Article_2969.nxml-Table_2-Histone_deacetyltransferase
Genes (5): HDAC1, HDAC2, HDAC9, HDAC3, HDAC8
